Source: Rummagene, which extracts columns of genes from supplementary tables. Genes are given as human symbols even where the study used another organism, and not in the table's order.

Genes (16): NAT1, SOX11, AGR2, PSAT1, ROPN1, ROPN1B, ESR1, GFRA1, ART3, CXCL1, SCUBE2, LEMD1, TBC1D9, FOXA1, AGR3, MMP12
Column: 41598_2025_Article_29905.nxml-Table_2-Genesymbol

Paper: PMC12749603
